Paper: PMC13691714
Gene lists read by software from the paper's tables and supplementary files (Rummagene). Names were converted to human gene symbols, whatever the organism studied; row order is not kept.

Column: gutjnl-75-11-s001.pdf-6-Unnamed_0
Genes (22): ARL17B, ESPL1, FAM25G, GAPDH, GMPPB, HAUS3, HYOU1, KRAS, MCM6, MYC, NPIPB3, POLR2L, RFC5, RPL32, RPS24, RPS27, SMC4, SPDYE5, WASHC1, WDR74, ZNF676, ZNHIT2

Column: gutjnl-75-11-s001.pdf-7-NUDT21
Genes (27): ARL2, CAPZB, COPE, DDX51, EIF2B4, EIF6, ELP5, GGTLC2, HSPE1, ISCA2, MAGEA2B, NUBP1, PELO, PGAM1, PHB2, POP5, PSMA6, RBMX, RNPS1, RPF2, RPL17-C18orf32, RPL23A, SMC1A, TAF13, TRAPPC1, TRMT112, UBE2M

Column: gutjnl-75-11-s001.pdf-9-Gene
Genes (42): ABCA8, AJM1, AMBRA1, ANGPT1, ANKS1B, APBB1IP, ARL6, BEX4, BSPH1, CAMKMT, CCT6B, CFAP300, CFAP90, CLASP2, CNBD1, DCHS2, DDX46, DENND4C, DNAJB2, DNMT1, GYPB, ITSN2, IVNS1ABP, LRIG3, LY75-CD302, MYO5A, OR13C5, OR2M7, PCNX1, PGAP1, POU6F2, RUNX1, SHOC1, SLC68A1, SPATA4, TBC1D7, TCTA, TRIM2, TRIM42, ZNF114, ZNF226, ZNF670

Column: gutjnl-75-11-s001.pdf-10-INTS10
Genes (5): DNAJC3, LY6G6C, POC5, SLC18B1, ST20-MTHFS
